Paper: PMC7937391
Source: Rummagene, which extracts columns of genes from supplementary tables. Genes are given as human symbols even where the study used another organism, and not in the table's order.

Column: NIHMS1672405-supplement-7.xlsx-GWAS_overlap_mouse_table-SYMBOL
Caption: mouse genes in scRNA-seq data from this study. These GWAS genes were summarized in **Table S6**
Genes (48): SPI1, ADAMTS4, INPP5D, ZCWPW1, ABCA7, KNOP1, KANSL1, SLC24A4, SCIMP, MS4A6A, HLA-DRB1, RIN3, ECHDC3, APP, MS4A4A, SHARPIN, EPHA1, PTK2B, TREM2, PLCG2, ADAM10, ACE, CASS4, KAT8, SORL1, APOE, CHRNE, CD33, CNTNAP2, BIN1, ABI3, APH1B, FERMT2, PICALM, NDUFAF7, IQCK, HS3ST1, MAPT, CLU, PRKD3, IL34, CD2AP, ALPK2, CLNK, CR1, PILRA, HESX1, TREML2
